Paper: PMC13753435
Gene lists read by software from the paper's tables and supplementary files (Rummagene). Names were converted to human gene symbols, whatever the organism studied; row order is not kept.

Column: v1.xml-Table_1-Gene; v1.xml-Table_2-Gene
Genes (13): ACOX1, HSD17B4, MFF, PEX1, PEX10, PEX11B, PEX12, PEX13, PEX16, PEX26, PEX3, PEX6, PEX7

Column: v1.xml-Table_3-Gene
Genes (9): ACOX1, HSD17B4, PEX1, PEX10, PEX12, PEX13, PEX3, PEX6, PEX7
